Source: Rummagene, which extracts columns of genes from supplementary tables. Genes are given as human symbols even where the study used another organism, and not in the table's order.

Genes (9): RUNX2, CDX2, GATA3, RUNX3, RUNX1, GATA6, GATA4, CDX1, GATA2
Column: 41420_2024_Article_2275.nxml-Table_2-Transcription_factor

Paper: PMC11668900
